Paper: PMC11958430
Source: Rummagene, which extracts columns of genes from supplementary tables. Genes are given as human symbols even where the study used another organism, and not in the table's order.

Column: 11_2025_Article_2020.nxml-Table_4-Name
Genes (11): CCL20, CD274, CSF1, CXCL10, CXCL11, CXCL9, IL18, IL6, KITLG, OSM, S100A12

Column: 11_2025_2020_MOESM1_ESM.pdf-0-IL7
Genes (19): ADA, CCL19, CCL20, CCL23, CCL3, CD40, CXCL10, CXCL11, CXCL8, CXCL9, HGF, IL18, IL6, LIF, OSM, SIRT2, TNF, TNFSF14, VEGFA

Column: 11_2025_2020_MOESM1_ESM.pdf-1-Unnamed_65
Genes (6): AXIN1, CXCL1, CXCL6, IL7, SIRT2, STAMBP

Column: 11_2025_2020_MOESM1_ESM.pdf-2-Unnamed_47
Genes (5): CD244, CD6, CST5, DNER, TNFSF12
